Gene lists read by software from the paper's tables and supplementary files (Rummagene). Names were converted to human gene symbols, whatever the organism studied; row order is not kept.

Genes (6): MEA1, ZFPM1, ABCB6, MRPL49, BBS2, ASPSCR1
Column: v1.xml-Table_5-Variable

Paper: PMC4478048
